Paper: PMC2453134
Source: Rummagene, which extracts columns of genes from supplementary tables. Genes are given as human symbols even where the study used another organism, and not in the table's order.

Column: 1755-8794-1-27.nxml--Unnamed_0
Caption: disorder. Our first step required identifying pairs of orthologous genes, and finding the rat (RAE2**3**)  Top coregulated clusters of genesGene SymbolTXNIPRBP1IGFBP3IFITM3DHRS8LDHBLAPTM4BMUC1SFRP2IFITM1CD74LR8B2MPPP1R1BPRKACBTSPAN3PROM1TMC4ITM2CDHRS3ITM2BVIMNPC2AXLHLA-DRAEEF1A1FOXQ1IFNGR1IGFBP7RNASET2SATBHLHB3SELENBP1C11orf8LSP1KRT19
Genes (36): PPP1R1B, CD74, TMC4, TMEM176B, RNASET2, IGFBP7, PROM1, TXNIP, VIM, IFITM3, HLA-DRA, FOXQ1, IFNGR1, IFITM1, KRT19, NPC2, SFRP2, PRKACB, DHRS3, ITM2B, HSD17B11, IGFBP3, LAPTM4B, SAT1, LDHB, MUC1, TSPAN3, EEF1A1, LSP1, RBP1, MPPED2, AXL, ITM2C, SELENBP1, BHLHE41, B2M
